Gene lists read by software from the paper's tables and supplementary files (Rummagene). Names were converted to human gene symbols, whatever the organism studied; row order is not kept.

Genes (9): SLC6A20 SLC7A1 SLC36A2 SLC6A6 SLC6A19 SLC1A5 SLC16A10 SLC1A1 SLC6A18
Column: 978-3-662-43596-0_Chapter_33.nxml--Gene
Caption: several transport systems which are classified according to their chemical properties/substrate specificity [2, 6, 2**1**]  Amino acid transport systems operating in the renal tubuleSLC6A19SLC6A18SLC6A20SLC6A6Betaine, GABA,SLC36A2SLC3A2/SLC7A5SLC16A10SLC38A2,4SLC38A3,5SLC1A5SLC3A1/SLC7A9SLC3A2/SLC7A7SLC7A1SLC1A1

Paper: PMC7153418
